Gene lists read by software from the paper's tables and supplementary files (Rummagene). Names were converted to human gene symbols, whatever the organism studied; row order is not kept.

Genes (6): SOX9 CASP3 PTGS2 SCD NOTCH1 POU5F1
Column: 41419_2021_4406_MOESM3_ESM.xls-Sheet1-Supplemental_Table_2_Primer_sequences_of_releated_genes_for_qRT-PCR
Caption: protocol. qRT-PCR was performed as previously described [63]. The primers for SCD1, GAPDH, CASP3, PTGS**2**  Supplementary Table 2

Paper: PMC8629982
